Paper: PMC9822106 (part 35 of 178)
Source: Rummagene, which extracts columns of genes from supplementary tables. Genes are given as human symbols even where the study used another organism, and not in the table's order.

Column: pcbi.1010761.s009.xlsx-Endo_GEMs-V3829
Genes (24): CYP4V2, POLD4, PDS5A, MCAM, RALGAPA1, KCNQ1, COQ7, POMT1, CCDC191, NCF1, GPATCH2L, FCGR2B, MAML1, ASF1A, DNAJA4, TSHZ2, TOR1AIP1, ARIH1, ZNF84, STAMBPL1, OVOL1, CNEP1R1, B3GNT7, SGMS2

Column: pcbi.1010761.s009.xlsx-Endo_GEMs-V3830
Genes (24): RDH11, IL12RB1, DUSP4, LRRC15, NUMA1, CD74, ACTR3B, NXF1, CPAMD8, CYRIA, SEMA3B, C18orf32, SMAGP, SMG7, SMIM14, VAMP1, RNF214, FAM217B, ERCC6L2, PIP4P2, G2E3, CXXC5, SRF, CAMTA2

Column: pcbi.1010761.s009.xlsx-Endo_GEMs-V3831
Genes (25): COLEC12, ARHGAP1, CPE, RDH5, ZNF551, ARMC8, NHSL2, ZNF597, FOSB, MACC1, ICE2, PHF3, FADS3, OSBPL10, MTERF2, CNOT9, NTNG2, SLC17A5, EDN1, MMS22L, DFFB, IPO8, HIRA, TUBB2A, TUBD1

Column: pcbi.1010761.s009.xlsx-Endo_GEMs-V3832
Genes (28): KBTBD11, PPIF, TENT4A, FEM1A, QTMAN, NAB1, ITGA5, KLHL18, HSP90AA1, GRAP2, SLC16A10, LETMD1, SOCS2, PRKACB, PPP1R9B, SCN9A, TMEM63A, STAT5B, HAMP, GPATCH1, SERTAD3, ZNF275, WFDC1, ZBTB35, STRIP1, SLC16A4, ZNF675, PTER

Column: pcbi.1010761.s009.xlsx-Endo_GEMs-V3833
Genes (27): CPEB3, DCP1A, TBC1D4, FICD, COX7A1, NAB1, CR1, YJEFN3, SEC31B, CEP126, CCDC57, GSTA1, ZNF786, RHOT1, NCCRP1, ZNF2, ABI3, ZNF552, ATG2B, TSPAN2, ZNF44, MOAP1, USP35, CBX7, STXBP5, SPATA13, DIDO1

Column: pcbi.1010761.s009.xlsx-Endo_GEMs-V3834
Genes (22): ALKBH6, IFFO1, MIA3, CHD8, IDO1, PHC3, MIA2, APOA1, CD248, AREG, TMEM41B, ASAH1, ZNF74, ZNF525, NHSL2, CEP162, ODAD3, HIVEP2, USP11, BBS9, GAK, WDR44

Column: pcbi.1010761.s009.xlsx-Endo_GEMs-V3835
Genes (27): PNP, SLC8B1, NIBAN2, TIE1, ENTPD4, WARS1, NFKBID, NR2C1, RBM12B, KLF7, GZMA, SOCS3, CLU, ZNF700, NKRF, IFI44L, BBC3, BCKDHA, F2RL3, PTAR1, ADGRF1, SLMAP, NLRP12, GPD1L, ENO3, DHFR2, DGLUCY

Column: pcbi.1010761.s009.xlsx-Endo_GEMs-V3836
Genes (26): KLHL25, ARID2, GALNT11, TSHZ1, MATN3, SETX, DOP1A, NNMT, DUSP16, SCRN2, PLK2, SESN2, CNOT11, LRRC27, GNA15, MTSS1, FICD, NECTIN2, BACE2, SMPD3, KPNA5, SLC16A11, MYADM, SETD7, SLC8A1, NCDN

Column: pcbi.1010761.s009.xlsx-Endo_GEMs-V3837
Genes (28): CCDC170, ZNF595, DNAJC16, ALDH1A1, DSC2, ZFHX3, RAB39B, ATP2B4, DENND4B, PRSS8, CTBP2, KIAA0513, NT5C3A, DCAF8, CGAS, PHF21A, ENPP2, ZNF592, TRIM11, TSC1, TXN, GNL3L, SHISA2, PRDM1, IKBKE, PEX1, CCN1, KANSL2

Column: pcbi.1010761.s009.xlsx-Endo_GEMs-V3838
Genes (27): ERCC6, SNAPC4, FBXO42, GSR, SKIC3, UMAD1, TLR5, SELENON, NADSYN1, RAD51B, NID1, RBM12, KLF8, PXDN, PELI3, PDZD4, DEPDC5, TMPRSS2, DXO, ZNF117, SNX30, CD79B, ZNF25, RNASEK, METTL4, OCEL1, FABP3

Column: pcbi.1010761.s009.xlsx-Endo_GEMs-V3839
Genes (22): CARS2, RBM12, TAF4, FBXO44, BRWD3, GADD45G, USE1, OCEL1, UBE2Q1, MAGT1, OAS2, BRF1, ZNF14, ZNF740, GBP5, TUBA1C, ATOSA, SEMA7A, BPIFB1, SLC7A6, TCFL5, IGFBP6

Column: pcbi.1010761.s009.xlsx-Endo_GEMs-V3840
Genes (25): GLUL, NIPAL3, TMTC2, HUS1, PDP1, CAMKK2, AHI1, GMIP, PARD6B, TIRAP, GGT5, KLHL21, LGMN, NUP58, MAP3K5, RNF220, CNN3, LDB2, TANGO6, LHFPL6, RARA, SYT11, AHCYL2, IL11RA, HEY1

Column: pcbi.1010761.s009.xlsx-Endo_GEMs-V3841
Genes (27): MON1B, MPZ, ANXA3, ZNF302, FBXL4, SLCO2B1, SSBP3, RDH13, ZNF652, CPEB3, ZNF318, PRKACB, GLCCI1, RAB5B, ZXDC, CACNA2D4, INPP5B, PPBP, ZNF77, ZNF304, NIPBL, WDSUB1, RC3H1, TOR1AIP2, MAFK, ZNF92, MIA3

Column: pcbi.1010761.s009.xlsx-Endo_GEMs-V3842
Genes (27): NLRP12, UVRAG, PDE7B, ZNF507, F8, SFSWAP, KLF2, KIAA0825, NHLRC4, SNIP1, SLC25A26, SLCO4A1, ADAMTS9, ARID3B, S100A12, CDKN1C, CASD1, PYGO2, ZNF335, DDHD1, RAD51D, SGK1, TRAFD1, PDE4DIP, IRAK4, ANKMY1, LMTK2

Column: pcbi.1010761.s009.xlsx-Endo_GEMs-V3843
Genes (22): TFEB, ZFAND2A, MLLT11, HDAC7, SPRTN, PXDN, OXR1, ZBED5, SMG6, CHMP7, PYROXD1, PAPOLG, NPHP3, HOXD9, SIMC1, LAIR1, OSBPL10, MBOAT7, USP21, INSIG1, RLN2, NRAS

Column: pcbi.1010761.s009.xlsx-Endo_GEMs-V3844
Genes (24): NRG1, ZNF611, CREB5, ELK3, MRE11, PPP4R3B, TSC2, ABR, PITPNC1, CNOT11, SGMS1, ZNF841, CNEP1R1, SESTD1, EXOC2, URGCP, MVD, TCF4, RRAGD, CNOT6, DLG1, C12orf60, PCNX4, DHFR2

Column: pcbi.1010761.s009.xlsx-Endo_GEMs-V3845
Genes (25): DRC8, CDS2, INPP4B, PNP, ZNF296, NBPF14, LIMA1, MTMR12, MIGA1, GABPB2, LGR6, E2F5, USP49, MXD1, TUBB, EPM2AIP1, SVIL, ZC3H7A, PCNX1, ELMOD3, DCN, ZNF141, IRF2BPL, BMPR2, ORC2

Column: pcbi.1010761.s009.xlsx-Endo_GEMs-V3846
Genes (28): MICB, GRAMD4, CCDC136, PKIG, GPANK1, RHBDF2, BPGM, TRIM41, USP36, POU2F1, ZNF780A, FAM78A, ATXN7, HPS4, TADA2B, CALCOCO1, MT1G, PTBP2, UBAP1L, FBXO21, MMAA, CSRP2, SPINT2, CCPG1, CIITA, NEK5, DYRK1A, PLCL1

Column: pcbi.1010761.s009.xlsx-Endo_GEMs-V3847
Genes (25): ZNF33A, HSD17B7, SNX18, MRC1, TTC33, CADM1, PTGR3, KLHL24, FAM162B, CHFR, ZNF217, SPON2, ATG9B, LHPP, HPS4, SUPT20H, CLSTN3, RAB11FIP4, ABCC1, FBXO34, SEMA3B, FOSL2, JAK3, RASA1, SLC8A1

Column: pcbi.1010761.s009.xlsx-Endo_GEMs-V3848
Genes (27): ZKSCAN1, S100P, FRMD4A, CAAP1, KLF5, NPEPL1, ANKMY1, TPPP3, KAT7, ZNF507, MAP3K14, FGFBP3, TMEM156, SLC2A11, CCL11, SLC10A7, CRADD, ZBTB10, PRDM15, EP300, GSK3B, DENND6A, POC5, RGS2, STK38L, LRP3, TAPT1

Column: pcbi.1010761.s009.xlsx-Endo_GEMs-V3849
Genes (26): SLC40A1, YY1AP1, VAV3, SLC25A40, PAK1, PRR5, COG5, CITED2, VPS26B, CTSV, PDK3, HYPK, SIPA1L1, PLCB1, P2RX7, LSM14B, DGCR6, HEATR5B, ZNF333, UXS1, CDK6, PRR7, FBXO11, SPTLC2, ZFYVE28, USP24

Column: pcbi.1010761.s009.xlsx-Endo_GEMs-V3850
Genes (24): ZNF487, HEATR1, TMEM33, C1GALT1, RBM48, ZRSR2, ZBTB7B, INKA2, RRN3, TTC39B, ZBTB14, IL10, SIGLEC14, YPEL4, MAPK14, DYRK1B, CYTL1, GNA13, TRAPPC10, MS4A2, SLC35E1, STMN3, RABGEF1, CTTN

Column: pcbi.1010761.s009.xlsx-Endo_GEMs-V3851
Genes (25): CCL8, FAM13C, ID4, CLIC5, FIZ1, FBXL3, IGSF6, BRF1, CCDC141, PGBD4, ZNF329, RAB5B, STAM2, WNT5A, PTGS2, YOD1, TMEM181, ANKHD1, GRAMD4, RDH13, YPEL4, SNAI1, C2orf69, ZNF302, GTF2B

Column: pcbi.1010761.s009.xlsx-Endo_GEMs-V3852
Genes (25): RNF130, ZNF12, FBXW4, AKT2, TOGARAM1, IFITM3, THEM4, SLCO3A1, GAB1, PDZK1IP1, ZNF770, RNF113A, FAP, RUBCNL, PROX1, ATP6V1A, ABCA2, MXD1, POLR3A, SERTAD3, CRACR2A, STX3, ZBTB26, CTC1, TEPSIN

Column: pcbi.1010761.s009.xlsx-Endo_GEMs-V3853
Genes (27): MCM3, SLC30A4, ADPRM, UBR5, ACSF3, ATMIN, KICS2, CTDP1, ZNF77, CA5B, FHOD1, MLLT10, ZNF169, GSR, ETV7, SRD5A3, HOXD8, PI4KB, LMOD3, AKR1C1, TIMP2, TEPSIN, THRA, TAF6L, TRIB2, KIFC2, NPIPB4

Column: pcbi.1010761.s009.xlsx-Endo_GEMs-V3854
Genes (27): SYT15, NFKBID, FAM3D, AREG, BRD9, ELL, JADE1, SNX18, ADAP2, SBF1, CASC3, SLC25A26, DUSP2, ARHGEF7, SERPINB3, IL6R, ARRDC2, ARMC5, F2RL3, HELZ, ME2, EIF3C, GPCPD1, ZNF765, ARRDC3, DOCK2, MAN2B1

Column: pcbi.1010761.s009.xlsx-Endo_GEMs-V3855
Genes (25): MAP3K7CL, HEG1, B3GNT2, CCNG2, RBM14, PLB1, KCNK6, TSLIG3C, BLTP3B, DUSP1, SC5D, PIEZO2, CALCOCO1, DPF3, MZF1, STRN4, ZDHHC1, ARID3A, GOLM2, ENPEP, TSC1, PGBD4, ZNF700, PHKG2, UQCC5

Column: pcbi.1010761.s009.xlsx-Endo_GEMs-V3856
Genes (26): NUP160, CSF2RB, JAG1, NDRG1, SNX14, TLR6, HILPDA, PIP4P2, PASK, RFX1, GALNT6, UPK1B, MR1, PMEPA1, WWP1, ENGASE, DRC12, CCDC57, TUBGCP6, NFX1, LRRC58, WIPF2, DUSP16, CD24, ULK1, P4HA1

Column: pcbi.1010761.s009.xlsx-Endo_GEMs-V3857
Genes (26): GM2A, PRKAR2A, IL1R1, ATP9B, UBE2W, ATG7, PANK2, HIPK2, ZNF546, PTPRN2, ZFAND4, CAMTA2, PRSS27, VHL, DIP2B, AEBP2, MMRN2, LRRC26, FAM13B, SLC16A4, ZNF257, GOLGA8A, PITPNM1, TRMT10C, SLC9A6, SLC12A6

Column: pcbi.1010761.s009.xlsx-Endo_GEMs-V3858
Genes (27): ANXA3, CNOT8, SLCO3A1, TNFRSF4, TBC1D20, RBM47, PRKCD, GTPBP10, LTBP4, CYTL1, CD200, ICE2, CHD3, PNPT1, MXRA5, PLEKHF2, SGMS1, SULT1C4, TENT4B, SLC35E1, DCP1B, PPP3CB, PHTF1, CEPT1, UBLCP1, BGN, KDM5C

Column: pcbi.1010761.s009.xlsx-Endo_GEMs-V3859
Genes (25): CCNT1, GCHFR, RUFY2, ZNF180, TNFRSF9, SPARC, RBM33, FOS, MLXIP, SH3TC1, KLHL9, RRN3, KAT2B, TYW5, ZNF251, TRIM66, ZNF568, C1QC, LAMP3, TRIM21, TENT2, RNF216, ABCA2, VPS45, NBPF9

Column: pcbi.1010761.s009.xlsx-Endo_GEMs-V3860
Genes (27): MCM3AP, CHFR, SNX29, PPWD1, FMO5, FBXL5, GSAP, INAFM1, CSAD, VTI1A, GPX2, RDH10, ZNF668, RRAGD, TM4SF18, VWA5A, VPS8, UNKL, RUNDC1, SLC49A3, LIMA1, ZBTB4, EPS8L1, PEX6, RENBP, SCYL2, CUL3

Column: pcbi.1010761.s009.xlsx-Endo_GEMs-V3861
Genes (27): DNMT3A, CCDC136, USP19, CNOT9, ARL8A, TOGARAM1, CLEC4A, CLN8, FHIP2A, CPAMD8, ABHD3, FAM193A, XAB2, MAGT1, CHM, ABAT, TOPORS, APOC1, HK2, CSAD, ACYP2, LAG3, NGLY1, PRKCA, GCHFR, GDAP2, CABLES2

Column: pcbi.1010761.s009.xlsx-Endo_GEMs-V3862
Genes (23): GZMH, L3MBTL3, RAB3D, RNF122, MTM1, ARHGAP11B, CUTC, DENND4B, TSPAN7, ATXN2, RBM27, SYTL2, ZDHHC7, MXRA8, PRKRIP1, FRAT2, AGA, TSC2, IER2, ZNF362, IST1, TRMT1, ZNF585B

Column: pcbi.1010761.s009.xlsx-Endo_GEMs-V3863
Genes (26): ETV7, CD34, TMEM80, B3GNT2, EGR3, TOR1AIP2, SIGLEC14, HHEX, STARD9, YTHDF1, SAP25, SLX1A, ZNF248, ZBTB33, SDE2, RGCC, ST6GAL1, CTSS, S100A9, RFWD3, PITPNC1, THADA, PHF2, STAMBPL1, C2orf76, TNF

Column: pcbi.1010761.s009.xlsx-Endo_GEMs-V3864
Genes (25): CBL, ZNF557, RNF14, RAB4B, TRPV2, ACAD8, KAT8, ZNF281, TCF20, PLCXD1, CYB5D1, VMAC, POLR1F, CUL9, PDLIM4, FAM24B, AQR, CWC22, RTN1, MZB1, R3HDM2, KRT8, KANSL1, FAM78A, TMEM131L

Column: pcbi.1010761.s009.xlsx-Endo_GEMs-V3865
Genes (24): PPFIA1, KCTD2, UBE3D, STXBP6, DHX40, GCH1, EXOC8, USP9Y, CTDSPL2, CCL11, ANTXR2, KCTD13, HVCN1, RSAD1, ASF1A, MAP1B, SLC37A3, RBM47, ZBTB43, COL7A1, PRR14L, MED1, POLRMT, CCDC191

Column: pcbi.1010761.s009.xlsx-Endo_GEMs-V3866
Genes (25): RGS14, ZNF563, ZNF318, NEK7, TLR5, FAM221A, LRRC8B, GCLC, ZNF516, HOXD9, RNF125, GNGT2, FCHSD2, AGAP2, MCTP1, COMP, HSPBAP1, PABPC3, C2, NBL1, DCP2, CCDC18, ACOT7, ECD, HES4

Column: pcbi.1010761.s009.xlsx-Endo_GEMs-V3867
Genes (27): AKAP11, CREBZF, NLRP3, RARRES1, SS18L1, PLA2G2A, ZNF275, NEDD9, TMEM120B, NAAA, BEND7, MLLT11, MSR1, SCN1B, SLC9A6, LYG2, EP400, ZNF14, TMTC2, LRRC37A2, PCYT1A, TSC2, ZNF546, MICA, GATD3, SHLD2, SEC24D

Column: pcbi.1010761.s009.xlsx-Endo_GEMs-V3868
Genes (24): PLEKHA1, SEC23A, DCN, ITPR1, ZNF582, GABBR1, MTF1, SYNE1, SHROOM1, AP3M2, TBC1D10B, ELN, NR2F1, DST, ERO1A, MRPL53, RFX5, RNGTT, GPHRB, ATG16L2, UPF3B, IL3RA, HAVCR2, SPN

Column: pcbi.1010761.s009.xlsx-Endo_GEMs-V3869
Genes (25): TMEM71, FOS, ALG11, ABCA5, FGF7, ELP2, EHMT1, KCTD18, PADI2, LPIN2, PGLYRP2, ZNF677, LILRB1, DIPK2B, TIPARP, ZNF589, LACTB, NR5A2, KRI1, RCBTB2, GDPGP1, CFL2, TRPM7, RALGAPB, ABCD1

Column: pcbi.1010761.s009.xlsx-Endo_GEMs-V3870
Genes (24): RAB3D, RFLNB, VPS13C, TAS2R14, WDR11, H2AZ1, DDX60, AGR2, SMURF2, APOBEC3H, RPAP2, CFB, PEX26, COL5A3, TOB1, ANKRD52, TAF1C, ISG20L2, ZBTB1, TUBA1B, AMY2B, YJU2B, COL5A2, CDC20

Column: pcbi.1010761.s009.xlsx-Endo_GEMs-V3871
Genes (28): TUBB4B, RAPGEF3, TWIST2, GLE1, HOXD9, ARIH2, MEMO1, BIRC3, ADTRP, MMP11, GCA, IL1RN, TMEM167B, POLM, SPNS2, SOX18, AKAP17A, BMP2K, BCL2L1, ERMP1, BCKDHA, EXTL3, FURIN, CEP192, CXCL13, PWWP2A, DENND2C, DHRS3

Column: pcbi.1010761.s009.xlsx-Endo_GEMs-V3872
Genes (26): MAOB, PDE4A, CBFA2T3, H2BC11, H2AX, GNPAT, RIGI, AMN1, GPRASP1, TCTA, SPON2, TFRC, ADAM15, RHOB, MSR1, DKK3, ARHGAP25, MXI1, KANSL3, SUN1, ZNF865, SQLE, DDX19A, ARAP3, NR2C2, AEBP2

Column: pcbi.1010761.s009.xlsx-Endo_GEMs-V3873
Genes (24): URI1, OAS2, IGFBP2, STAMBPL1, TCN2, SAMD1, ATP11B, DNAAF1, ZNF808, ZNF225, DMAC2L, MMP9, FCHSD2, RCN3, EP300, GIMAP7, PTPRJ, CHMP7, BRAF, TDRD7, CEP162, COXFA4L3, SIPA1L3, ZSWIM1

Column: pcbi.1010761.s009.xlsx-Endo_GEMs-V3874
Genes (28): CHD1L, PDZD8, HMOX1, STARD3, TMEM120A, YLPM1, TBC1D24, ABHD10, SFRP1, GPR34, THY1, SOAT1, CPAMD8, ZNF561, ING1, PHF3, ZNF644, PFKFB3, PREX1, PROX1, ECM1, SIRPB2, INPP5F, AMDHD2, PPP1R16B, LEPR, ZBTB4, CBX7

Column: pcbi.1010761.s009.xlsx-Endo_GEMs-V3875
Genes (27): TIE1, GPR65, TXNRD1, TNFAIP2, LAMA3, GMEB2, ZNF398, ZNF700, MMS22L, ZNRF1, SMAD5, PLCB2, PAQR7, TUBB2A, HERC5, CD7, CCN2, HECA, CYSRT1, ADARB1, RALGAPA1, PBXIP1, PDLIM4, KBTBD7, SLC6A16, MAP3K12, P4HTM

Column: pcbi.1010761.s009.xlsx-Endo_GEMs-V3876
Genes (26): HPSE, INTS3, PDS5A, ZNF821, AGTPBP1, ZNF585B, ZNF548, MT1F, NOL10, SERPINH1, APBB1, UBR5, DNMT3A, SYNPO2, ENTPD1, FZD10, FMO4, ZNF524, SVIL, FLVCR2, XIAP, IDNK, RAP1GDS1, ZNF256, NPIPB15, CNOT10

Column: pcbi.1010761.s009.xlsx-Endo_GEMs-V3877
Genes (26): YPEL4, NDOR1, TRMT6, MTERF2, MAFK, MFGE8, SOX17, STN1, CSGALNACT1, RAMP3, C6orf132, QRSL1, GRAMD1B, NPRL2, HEXD, ITM2A, CEP135, TRERF1, IP6K1, IGSF8, TPCN2, LY75, GIGYF1, SLCO2B1, CARF, MTG1

Column: pcbi.1010761.s009.xlsx-Endo_GEMs-V3878
Genes (27): PRKCB, PHC2, CD74, TRIM35, SLC26A2, SLC16A3, CXXC5, DDX19A, NVL, CIART, ZNF16, SYNE3, MNMIP1, DLG1, TAS2R4, ZNF668, PYGL, ZNF318, SLC16A6, VPS33B, INAFM1, ICA1L, AEBP1, ZSCAN25, FBXO38, GASK1B, CDKN3

Column: pcbi.1010761.s009.xlsx-Endo_GEMs-V3879
Genes (25): IGFLR1, IER3, FOXJ2, FCER1G, NFE2L3, CH25H, TOR1AIP2, RGS9, PCOLCE2, IKZF4, ANKFY1, TOM1, STRIP1, CAAP1, STRN, UXS1, TNRC18, SOCS7, JHY, MAN2B1, TMEM120B, ZNF740, COL1A2, ABCG1, UBXN2B

Column: pcbi.1010761.s009.xlsx-Endo_GEMs-V3880
Genes (22): PCYT1A, GCLC, AEBP2, ZNF783, NCBP3, ZNF143, PCID2, LTA4H, CD24, ZNF2, FMNL3, TTYH3, HOPX, BRCC3, ZCCHC18, USP53, PARP10, KMT2B, LIMS2, LMTK2, GADD45A, RELT

Column: pcbi.1010761.s009.xlsx-Endo_GEMs-V3881
Genes (25): ZC3H10, GCNT1, RBM33, LPAR2, IRAK4, AP5Z1, SLC36A1, ELMO2, PARP6, AGAP6, OLFML2B, MSRB1, PCDH12, CIC, SGTB, TTL, C1QB, CA5B, SAA2, GOLM2, STIM1, SETD2, VNN2, ZNF605, TRIM23

Column: pcbi.1010761.s009.xlsx-Endo_GEMs-V3882
Genes (25): SPAST, PHKA2, SSBP3, GALC, KLC1, RFESD, SFRP2, SPINT1, COA6, MEF2D, FAM193A, HMGCR, AFTPH, WDR27, PPIP5K2, TRIM23, SLC35A1, SCAF4, CDK6, UGCG, LRRC37B, SERTAD2, GJB6, ODAD3, CLDN11

Column: pcbi.1010761.s009.xlsx-Endo_GEMs-V3883
Genes (22): HINFP, ZNF397, POMT1, SETD6, PRR5, PLAG1, C5AR2, CHST2, SPINK5, PHKG2, ASRGL1, HFE, GJB2, PGAP6, VIRMA, ATG9B, CDH5, ZNF559, SLC25A36, ADM5, ZNF141, DISC1

Column: pcbi.1010761.s009.xlsx-Endo_GEMs-V3884
Genes (25): SLC27A3, SNX13, ZNF318, ZNF775, STAT5A, FKBP11, VHL, SAMD8, SGTB, PIKFYVE, ADAMTS1, SRPX, MAGT1, HELB, UBXN11, EPB41, ACSL1, CYB561D2, CCL17, KLF12, CRIP2, RINL, CDK17, ESF1, RBM43

Column: pcbi.1010761.s009.xlsx-Endo_GEMs-V3885
Genes (23): GJA4, BCAS3, CENPL, ZNF282, MPP1, SEMA4F, RCOR1, AGO1, BFSP2, KLHL15, SMAD1, ARID3B, CEMIP2, BMF, SF3A2, NOTCH3, C19orf33, HECA, EMILIN1, ALG13, FCHSD2, DIAPH2, TFEB

Column: pcbi.1010761.s009.xlsx-Endo_GEMs-V3886
Genes (26): TNNT1, CNOT8, ARMC8, ARHGAP18, CHSY1, ELMO1, RAB24, RAB5B, SNRK, PCNA, BRD1, GPM6B, KLHDC4, FSAF1, IGF1, STRBP, MUC1, PNP, SNAPC1, PRPF18, EPS15L1, CPQ, COP1, TENT4B, SMKR1, CLEC4E

Column: pcbi.1010761.s009.xlsx-Endo_GEMs-V3887
Genes (26): POLD4, DUOX1, NPDC1, XCL1, VPS33B, ASNS, CSF2RB, SLC5A3, PRKCD, CCDC174, TMEM273, KRT18, DIPK2A, SMG7, RHBDD1, GABRP, FABP4, ATP10D, CABP4, ALDH5A1, S100A11, MMP1, SGSH, KLHL28, WDR6, ZNF765

Column: pcbi.1010761.s009.xlsx-Endo_GEMs-V3888
Genes (26): LRRC58, MLLT3, NUP214, PPP1R9B, BCL11A, HHEX, PPP3CB, ZC3H7A, MAST3, METTL3, PTCH1, CNTRL, KIF13A, SLC15A4, F2R, CCDC141, FOSL2, PDE2A, BCAT1, ARMCX4, SAA1, SLFN13, LAMA3, NBPF12, FAM13A, BRD3

Column: pcbi.1010761.s009.xlsx-Endo_GEMs-V3889
Genes (23): DGKE, COP1, SLC39A8, ABCA7, DCAF5, ZDHHC20, PMEPA1, TRIM39, NOL4L, PRRC2A, ZFP14, RXRB, NT5C3A, IL3RA, RASSF2, IL21R, TXNDC11, ST6GAL1, TAF13, TECPR1, KLHL21, MARK2, AREG

Column: pcbi.1010761.s009.xlsx-Endo_GEMs-V3890
Genes (24): MRPL1, INPPL1, YPEL2, PHLDB3, TMEM40, SCAI, C1QA, ZCCHC10, IL24, TMEM41B, TPCN2, PI4KA, ADNP2, SLC45A3, CPNE8, CEACAM1, ZNF793, GMFB, ASRGL1, WDFY1, C6orf47, DYNLL2, GRAMD4, TMEM87B

Column: pcbi.1010761.s009.xlsx-Endo_GEMs-V3891
Genes (25): SLC25A30, PHF6, ENG, PRSS27, ERMP1, PHKG2, SRGN, USP18, CLEC16A, SP140L, BCL3, RUFY1, H1-0, SENP6, ZNF484, ANTXR2, HARBI1, DRC8, DAPL1, ASPSCR1, ZSWIM9, CMPK2, FAM221A, SDR39U1, COLGALT2

Column: pcbi.1010761.s009.xlsx-Endo_GEMs-V3892
Genes (26): TNKS2, SPN, SFT2D2, RPUSD2, NEDD9, TENT2, DPP8, SRBD1, EAF2, RIN3, ITGAE, ESAM, CLCA2, DUSP22, B3GALT4, ZNF570, TDP1, ORAI2, LYN, TRIM46, INPP4A, EPHX2, PPP1R12C, ZNF410, SESN2, HERC4

Column: pcbi.1010761.s009.xlsx-Endo_GEMs-V3893
Genes (25): FASLG, CCSAP, NCOA7, C1S, BCLAF3, ZNF225, LRRC28, NEU1, PPP1R16B, CPEB4, ZFYVE27, PDE7B, C11orf71, DPEP2, PI3, MTF1, DHX30, SPG11, TBC1D15, PNP, LRRC75A, HDAC10, CASP10, TGM2, F8A1

Column: pcbi.1010761.s009.xlsx-Endo_GEMs-V3894
Genes (27): PROCA1, CDK19, NACC2, ZNF528, TMEM135, PDPK1, LMTK1, OAF, IL18R1, OTUD7B, SLC35A1, PPM1M, CTBP1, HIPK1, TMSB15B, STRADA, CXXC5, ARHGEF15, TNFRSF12A, DOCK5, NIN, ATG2A, ZNF682, LIMS2, TYW5, MTREX, ASRGL1

Column: pcbi.1010761.s009.xlsx-Endo_GEMs-V3895
Genes (25): FURIN, YPEL2, NRP2, NATD1, LAG3, PTP4A3, ZFP91, ST6GAL1, APOBEC3D, SLC36A1, ZDHHC6, RPS29, AREL1, KYNU, CXCL10, IPMK, HGS, BPGM, CEP350, ARMH3, MAPRE2, FANCB, ACYP2, PRKCE, TMF1

Column: pcbi.1010761.s009.xlsx-Endo_GEMs-V3896
Genes (25): ZNF180, SLC25A42, ZSCAN9, CEP250, FHL1, DYNLL2, MVB12B, TGFBRAP1, VAMP4, EGLN1, PCYT1A, PRR5, VPS41, TDRD3, LYG2, SESTD1, DGLUCY, KDM3B, CDK5RAP1, GAB1, PDE4A, CCNY, FXYD3, PRRT2, AKAP12

Column: pcbi.1010761.s009.xlsx-Endo_GEMs-V3897
Genes (24): IFIT3, WDR7, HYCC2, PIP4P2, HCFC1, ABHD18, TMEM100, SEMA3A, ZBED5, PCOLCE, PLEK, BNIP3, TCF7, MAFB, PDGFRA, GPCPD1, GBP3, RUFY2, LYVE1, NUAK1, SYT11, ANKS3, LAPTM4A, DFFB

Column: pcbi.1010761.s009.xlsx-Endo_GEMs-V3898
Genes (26): SNX20, TVP23C, NTHL1, TRAF3, ARL17B, COL12A1, ICA1, GTF2IRD2, ZNF267, RFX5, AURKB, SETD6, SLC35A3, HELB, KLF11, PTPRN2, EDRF1, CD93, ZNF529, MTMR4, CDK6, ATP1B1, S100A4, USP36, MYH11, RUBCNL

Column: pcbi.1010761.s009.xlsx-Endo_GEMs-V3899
Genes (27): COXFA4L3, SYNGR1, COG1, SLC4A8, LAMB2, TRIM59, ZNF678, RCOR3, SNN, NAA16, IL13RA1, NPTN, APPL1, AMT, RXRB, OBI1, CCNT1, SERPINB4, AGAP4, ZNF267, ZNF700, FASTKD5, RPA4, NLRC5, GLCCI1, ZNF814, COX4I2

Column: pcbi.1010761.s009.xlsx-Endo_GEMs-V3900
Genes (25): ASTE1, ID4, DCAF15, CSTF2T, DUSP18, CCNB1, CTSV, C21orf91, LGALS7B, KRI1, RRP12, FKBP11, MLYCD, MAFF, TOR1AIP1, RALGAPA2, IGF2R, XPO7, LYNX1, SLCO3A1, SNTB2, MAML3, NUDT19, PDLIM4, USF1

Column: pcbi.1010761.s009.xlsx-Endo_GEMs-V3901
Genes (24): PGD, DPYD, TCF7, ZNF707, RBM33, ITPR2, USP36, ATXN3, ZNF25, FRMD4A, TMTC2, PRSS27, RPTOR, SNAPC4, SEMA3A, XYLT1, XIAP, CYP4V2, MORC3, SETD5, YTHDF3, WDR7, ABCC10, ZNF354B

Column: pcbi.1010761.s009.xlsx-Endo_GEMs-V3902
Genes (26): CPD, TNFRSF12A, ANKS3, RABGAP1, TRAPPC14, KANSL3, IFI44L, MTERF1, PDE4D, TNNT1, H2AC25, PHLPP2, TBC1D10B, PPP1R3B, PPWD1, CLK4, LY75, SCPEP1, SCN9A, PREX1, ZNF671, ZNF586, SETD2, PRMT7, ZC3H18, ULK1

Column: pcbi.1010761.s009.xlsx-Endo_GEMs-V3903
Genes (24): RHOB, SPG11, DUOX1, MEF2D, USP33, ZNF121, RNF19B, MBD2, VIRMA, ACER3, RNF111, TUG1, CD93, IGFBP5, APBA2, SMCO4, PRPS1, GNA13, PLA2G6, PNP, FAM169A, CLEC2D, GADD45B, ATG2B

Column: pcbi.1010761.s009.xlsx-Endo_GEMs-V3904
Genes (25): PIDD1, MLXIP, MOB1B, CEP170, NECAP1, STIM2, KRT15, TNRC18, FAM219B, ADGRG1, NEDD1, CREM, BASP1, ZNF773, PCNX2, FRS3, MARCKSL1, ZC3H6, ARHGEF15, TNFRSF9, ZNF862, D2HGDH, NLK, GMCL1, SLC23A2

Column: pcbi.1010761.s009.xlsx-Endo_GEMs-V3905
Genes (24): S100A11, AMN1, BAMBI, PDGFRB, SCX, KLF10, KLHL24, GAB2, SSTR3, ACSL1, CCND2, SLC26A2, CLMB, ZBTB21, GAN, STAC3, UGDH, CCNG2, TRMT13, PTPRE, NUP160, CDKN3, TCP11L2, ELF3

Column: pcbi.1010761.s009.xlsx-Endo_GEMs-V3906
Genes (24): PGAP1, TEPSIN, SCN1B, RFX3, ABR, ADCY4, SLC35A1, CCL3L3, SULT1B1, SELE, ADNP2, ZNF200, EEIG1, CARF, TCIM, COL8A1, BMP2K, NFKBIA, HOPX, IKZF4, AEBP1, C2CD3, MARF1, PRR5

Column: pcbi.1010761.s009.xlsx-Endo_GEMs-V3907
Genes (23): S100A7, ZNF678, CD83, ANKRD17, MFSD8, POMT1, ACTG2, SLC40A1, KLHL20, FCF1, SZT2, DEFB1, FBXO42, GEM, RHOB, ZCCHC2, ARHGAP12, SESTD1, NXPE3, ARK2N, CXorf65, ERO1B, GATD3

Column: pcbi.1010761.s009.xlsx-Endo_GEMs-V3908
Genes (25): GPR146, ZSCAN18, RYBP, SLC25A35, LAYN, PAPOLG, IL24, CAMK1, CD34, FAM221A, ZFYVE28, CD24, CEBPA, MFSD11, TMEM106B, HBB, RNF14, AP5B1, CXXC1, SGMS2, MCM3, JADE2, CP, HAUS3, TOR1AIP2

Column: pcbi.1010761.s009.xlsx-Endo_GEMs-V3909
Genes (25): PIGA, RBP5, UCN, KBTBD2, RNF135, CAPN15, POGLUT1, VWA1, ZNF8, SP3, ZNF793, MFSD11, MS4A6A, MAP3K3, IER5L, TNXB, SYNJ2BP, TCEANC2, COLEC12, RP2, CCPG1, DDX39B, APH1B, AP4S1, WDR5B

Column: pcbi.1010761.s009.xlsx-Endo_GEMs-V3910
Genes (28): THAP7, KCNE1, NAIP, SEMA3B, SCAMP1, LLGL2, IQSEC1, CPPED1, FAR2, ZNF419, HEG1, RHOV, RPAP2, SEMA4A, RNF144B, PIAS3, TOP2B, CASP10, SNX27, ZNF37A, DDX3Y, KMT5C, TACSTD2, FLVCR1, SENP6, HSPG2, PRSS27, BORCS6

Column: pcbi.1010761.s009.xlsx-Endo_GEMs-V3911
Genes (26): ZNF518A, NACC2, DUSP22, ZC3H7A, ARMC8, MGA, GNA15, BRPF3, TGFA, NFKBIA, TMEM260, TMEM86B, FAR1, TGFBI, PHF12, POC1B, NDRG2, DAGLB, IGFBP4, HEXIM1, CD7, MBD5, TSGA10, ZNF273, ZRSR2, NAIF1

Column: pcbi.1010761.s009.xlsx-Endo_GEMs-V3912
Genes (25): TSPAN13, GK5, MALL, MXI1, ENDOV, UNC13D, ACCS, KLF9, RABGEF1, ADAMTS10, NUP58, PPTC7, NSUN3, CSGALNACT1, MRPL53, ZNF254, QTMAN, STK32C, FCHO1, ZCCHC24, RORA, FBLN2, VCPIP1, PARP15, SETDB1

Column: pcbi.1010761.s009.xlsx-Endo_GEMs-V3913
Genes (29): FHIP2A, S100A8, PLCB1, ZNF669, ATP10A, ADCY4, GALT, ZNF43, PGAP3, ZNF527, CATSPER2, ZNF25, CLDN10, ICOSLG, PFKFB3, DUSP6, ZNF554, SENP5, SIGLEC14, EML3, OXNAD1, TAPBPL, APMAP, AGAP2, ZNF747, CHERP, ITIH5, ORAI2, BACE2

Column: pcbi.1010761.s009.xlsx-Endo_GEMs-V3914
Genes (26): LYL1, MTHFR, GALNT11, ZNF528, DPY19L3, GOLGA8B, GCHFR, SLC30A1, PARP4, NCOA7, C1orf162, SOCS3, SYT15, UBR2, RAP1GDS1, GGT5, C1QTNF3, ENO3, KLF8, TASOR, SLC2A3, LCN2, ABAT, SAMD1, REV3L, FAM24B

Column: pcbi.1010761.s009.xlsx-Endo_GEMs-V3915
Genes (25): OTULIN, PLEKHA2, HSPA1B, ZNF675, TXNRD1, GABARAP, POLR1F, WHRN, PMEPA1, LUM, CDKN3, SEMA6B, ARMCX4, LSR, ITGAM, KIF3A, ANKRD44, ATF3, AKAP8L, LRBA, SLC38A10, IL21R, STX17, ZNF75D, AFAP1L2

Column: pcbi.1010761.s009.xlsx-Endo_GEMs-V3916
Genes (24): YBEY, BAG3, DNAH1, RPA4, APPL1, CFAP20, USP24, MICAL1, ULK2, SMAGP, DOCK2, ZNF652, RBM48, TARS3, TIA1, IRAG2, OVOL1, TBXAS1, U2AF1L4, ADAM15, ZRANB1, DHRS1, PPP6R2, CHM

Column: pcbi.1010761.s009.xlsx-Endo_GEMs-V3917
Genes (26): COG8, MLKL, FNDC3B, LIX1L, NBPF20, CXCL17, SYT15, GRK5, PPP6R3, CCDC71L, TMSB15B, SEPSECS, MYL9, FOSB, SNTB1, GTF2B, CIDEB, CORO7, PI4KA, ALG13, TRIM41, F8A3, DRAM1, NRGN, PIK3CD, MXD1

Column: pcbi.1010761.s009.xlsx-Endo_GEMs-V3918
Genes (24): TBK1, S100A13, CYP1B1, ARSD, SH2B2, FYCO1, POU2F2, DEPDC5, ZNF687, DUOX2, ARMH3, SLC38A10, EFEMP1, DEFB1, WBP1, EHF, TC2N, ZNF331, LAIR2, ZNF585B, HTRA1, CEMIP2, WDR83, DOCK9

Column: pcbi.1010761.s009.xlsx-Endo_GEMs-V3919
Genes (27): SERPINE1, HIRA, COL7A1, PIK3AP1, VPS18, DPF2, HUS1, C12orf75, ZFP62, ARMC7, FGFR1, CAMTA2, ZNF587B, PCED1A, LAMB1, KDM3A, BTG1, CLEC5A, ABI3, HDDC3, KIDINS220, CCRL2, ANKRD13A, MMP12, CA2, COL6A1, ZNF595

Column: pcbi.1010761.s009.xlsx-Endo_GEMs-V3920
Genes (27): POU5F2, LDLRAD4, ZNF765, ZNF684, PHACTR1, MAGEE1, RFX2, DSP, GJB2, SPARC, ALDH1A3, CACNB1, SLC2A11, SMAD9, SIMC1, PCID2, DAPK2, GNLY, SLC9A9, NEIL2, SUPT6H, ELL, C12orf75, OCLN, GATAD2A, PLCE1, SMAD3

Column: pcbi.1010761.s009.xlsx-Endo_GEMs-V3921
Genes (27): MRTFB, MMP19, CDKN2A, SPIDR, CFH, EXOC6, ZNF766, DHRS9, DBF4, ARHGEF37, ZNF121, MEGF9, ZNF808, ABHD15, SPNS2, PBXIP1, SKIC3, NKRF, GPD2, ABHD3, TMEM255B, CTSD, LGALS3, NOMO3, PACS1, CSF2RA, ELK4

Column: pcbi.1010761.s009.xlsx-Endo_GEMs-V3922
Genes (25): AKAP11, CYTL1, CUTC, BTN2A1, EXOC4, MXD1, PRSS27, PALMD, NLRX1, RBM41, C1R, NCDN, HDAC7, ENC1, LCORL, CD72, SP2, PRXL2A, RUNX1, MED29, CTCF, BEST1, DPF2, CLK2, RAB3D

Column: pcbi.1010761.s009.xlsx-Endo_GEMs-V3923
Genes (25): ANKRD17, GCH1, GATAD1, DNAAF9, GPAT3, UNC13D, RNF130, PELI3, IL4I1, ARRDC2, ZNF699, MSL1, INPP4B, CBX7, EPB42, PCNX1, KIR2DL3, ZKSCAN1, H6PD, AP3M1, KIFC2, S100P, PRPS1, SMG5, CEP57

Column: pcbi.1010761.s009.xlsx-Endo_GEMs-V3924
Genes (27): CHIC1, LGALS3BP, ADARB1, SZT2, LACTB, AP3S2, TDP1, ARHGEF11, SIPA1L1, ZNF441, IGF2R, ALS2, TBC1D10B, FGFBP3, WDFY2, CNPPD1, ZKSCAN3, H2AC25, SLC39A10, SH3BP2, CTSB, UBR5, MCM3, SECTM1, MAN2B2, ZNF559, ATP13A2

Column: pcbi.1010761.s009.xlsx-Endo_GEMs-V3925
Genes (26): SYNGR1, UBE2G2, GATAD2B, CXXC5, TAF4, PLCL2, TRIM58, LGALS1, LPCAT4, OXR1, KCNMB3, FUOM, DAGLB, UBXN7, ERP27, FAR1, DDHD1, MIGA2, STRADB, USP24, ZBTB10, BBIP1, TFE3, PAFAH2, POFUT2, SRCAP

Column: pcbi.1010761.s009.xlsx-Endo_GEMs-V3926
Genes (27): MDM2, KSR1, TMF1, ZNF644, AGGF1, CBFA2T2, KLHL8, DCAF16, ZNF597, CCPG1, RALGDS, BTBD9, RASSF4, ZNF626, MICA, CENPF, KCNMA1, TSLIG2, ZNF571, ATF7IP, SAMD9L, NR2C2, SUCO, C2CD2L, ZBTB20, CERT1, CCNK

Column: pcbi.1010761.s009.xlsx-Endo_GEMs-V3927
Genes (22): CCNYL1, MIEF1, RPS3A, CCNT2, CAPN10, MRPL1, HECA, TUBGCP2, STRADB, KIAA1328, HSPA2, DUSP18, LRIG2, INPP4B, SOCS5, MAN2C1, CPSF2, MTMR1, PIP5K1B, UXS1, SLC16A3, KIAA0319L

Column: pcbi.1010761.s009.xlsx-Endo_GEMs-V3928
Genes (29): AEBP2, TSPAN13, KDM5C, HEG1, PARP10, CC2D1A, RNASE1, TNF, MMP25, ARL17A, ADGRE1, RNGTT, MYCT1, ATR, CLCN7, ARHGAP18, AREL1, ZNF879, NRROS, COL6A2, SLC45A3, MMRN1, PDK1, TRPM2, DMXL1, DUSP4, SYNE3, TMF1, DGKQ

Column: pcbi.1010761.s009.xlsx-Endo_GEMs-V3929
Genes (26): NFKBID, FIZ1, DSC2, SWT1, KIZ, PURA, TMX3, NOCT, MED13, HOOK3, KLF2, NRG1, ZNF248, EPS8, USP53, PYROXD1, TENT5A, SERTAD3, IL4R, DSG3, JUP, ABCD4, SIT1, NUP214, TNFAIP2, SLC37A3

Column: pcbi.1010761.s009.xlsx-Endo_GEMs-V3930
Genes (26): PCOLCE2, USP35, GPR82, LILRB3, SLC7A7, LIPE, IRF9, LEMD3, CD1E, CSTF2T, GPS2, CNST, ITGAE, TINAGL1, RPUSD2, MAPK14, FBLN2, UPP1, FGL2, PHF8, DDX51, ZNF775, CTSK, FAM76A, SCAMP1, TRANK1

Column: pcbi.1010761.s009.xlsx-Endo_GEMs-V3931
Genes (20): RIPK3, CD93, USP4, C1S, KLF9, EMP2, LTB4R, CHMP6, PHF3, PTGS2, THAP1, ZCCHC18, ELF4, S1PR1, HDAC10, LYRM7, ATP13A2, ATP9B, ZNF507, IRF8

Column: pcbi.1010761.s009.xlsx-Endo_GEMs-V3932
Genes (25): N4BP2, LSM14B, KIAA2013, TMEM135, CCAR2, USP21, DIDO1, SNX29, ANKRD28, ARMC2, STRN3, THBS4, UGGT1, EVI5, AHI1, JMJD6, PREPL, DNAJB1, POGZ, FAM110D, NCDN, ZNF787, SPRTN, STC1, HAGHL

Column: pcbi.1010761.s009.xlsx-Endo_GEMs-V3933
Genes (24): IFI44L, SIN3A, CBLL1, MMP2, ITPK1, PPIF, MSH3, HBEGF, TNXB, CASC3, DOCK11, TAPBPL, LIMD1, ZCCHC2, BST1, LHFPL6, TRERF1, PRXL2A, FAR1, TBC1D31, IGFBP6, GSPT2, FAM110D, TMEM80

Column: pcbi.1010761.s009.xlsx-Endo_GEMs-V3934
Genes (26): RBBP5, AQR, EMILIN1, TAL1, PLAT, PAEP, TMEM120A, TRMT6, PGPEP1, PCID2, CPM, ZNF426, UBE3D, TMEM87B, SSH1, ADNP2, MAML2, DUSP2, AGGF1, VPS8, ZNF480, ZNF793, ZNF540, ZMYM6, ZDHHC7, SMAD1

Column: pcbi.1010761.s009.xlsx-Endo_GEMs-V3935
Genes (26): AGGF1, FCHO1, MYLK, PBX2, RP9, IER5L, IKZF4, ITGA6, JADE1, TOP2B, GJB2, UNC119, FRMD3, SRCAP, ACADSB, ZDHHC2, RAB24, PRPF39, HTRA1, AP5M1, ZNF302, TMEM120B, TEP1, SAMD8, PIP, CEP350

Column: pcbi.1010761.s009.xlsx-Endo_GEMs-V3936
Genes (25): BEX4, MLH3, IER2, ZNF266, USPL1, ATM, SELENON, SLC7A7, ACTN1, TCN2, ZNF654, AGFG1, ZNF813, TPCN1, FOXO4, SGK1, RBM10, TBKBP1, VPS18, ADAMTS9, RP2, NPC2, PGGT1B, PPP3R1, MIIP

Column: pcbi.1010761.s009.xlsx-Endo_GEMs-V3937
Genes (26): OAS1, TBC1D4, DLC1, PPIP5K2, PDE7A, AKAP11, CAMTA2, UCN, SOCS3, FLCN, LENG8, TNFSF13B, RPTOR, FUT4, CLOCK, FAM53B, SLC25A45, MLLT11, GOLGA4, PRR7, XIAP, HERC1, KPNA2, OAS3, PPIC, CSTF2T

Column: pcbi.1010761.s009.xlsx-Endo_GEMs-V3938
Genes (26): VAMP4, MRPL1, TIRAP, NAPB, L1TD1, ZNRF1, RAB9A, CMC1, GALNT2, ZFC3H1, PDIK1L, WDR76, ZNF583, SMG6, GALC, CLDN14, P2RY13, KIF13B, IGHMBP2, MRC1, DCAF15, HEXIM1, ELMO1, TOR1AIP2, DXO, SPEN

Column: pcbi.1010761.s009.xlsx-Endo_GEMs-V3939
Genes (25): NIN, APAF1, TFPI2, EZH1, SMARCC2, STRN3, IGFBP4, LILRB1, SMPDL3A, UMAD1, VEZF1, PHF7, NOD2, WDR27, HSPA1A, SECISBP2L, PTPRS, ARMCX4, SPRR2A, RGS3, TIMP1, TCP11L2, ACOT7, CPNE2, USP53

Column: pcbi.1010761.s009.xlsx-Endo_GEMs-V3940
Genes (25): SMPDL3A, TMOD2, SLC38A7, FHOD1, N4BP3, ZNF586, CMTR2, ADARB1, SPIN4, TMEM71, TNIP3, IER5L, CA9, ITGA1, CD79A, MILR1, TSC1, KDM7A, ADAT1, PRDM1, SULT1A1, MIOS, CDKN1A, ZNF230, SLC25A35

Column: pcbi.1010761.s009.xlsx-Endo_GEMs-V3941
Genes (26): ZCCHC8, FDCSP, SGMS1, FCER1G, AP3M1, NMT2, CXCL16, KDR, NR5A2, MFAP2, AMPD2, SHISA2, POFUT4, SCAI, DBF4, DNASE1L3, MARCKSL1, CNFN, A2M, GPR183, MALT1, CBL, LRRC8D, TNFRSF21, NKAPD1, SOX4

Column: pcbi.1010761.s009.xlsx-Endo_GEMs-V3942
Genes (28): IFRD1, SPINK5, MOSPD2, TOP3A, PRDM8, NCOA4, HFE, WDR7, RESF1, PPP1R14A, FPR1, POLH, EPC2, APMAP, SLC38A12, CAMK2G, ZNHIT6, TUBA1C, ATP2A3, TMLHE, BICRAL, OSBPL7, FBN2, NCOA3, MYO1F, KBTBD8, FBXL3, ANXA1

Column: pcbi.1010761.s009.xlsx-Endo_GEMs-V3943
Genes (25): TFF3, CYP4V2, PCDH9, KDR, ZNF600, PDP2, AASDH, RFXAP, VPS13B, PHLPP2, TCHP, C1orf54, AMT, SORL1, SEC24B, AKNA, IRGQ, JAG2, ZNF775, TRIB2, GMPR, CCDC146, TSLIG3B, TRIM52, ATP2B1

Column: pcbi.1010761.s009.xlsx-Endo_GEMs-V3944
Genes (24): GJA4, ZNF280C, TM7SF2, TMEM167B, SEMA6A, GABBR1, ZNF780B, RBM45, ITPRIP, MPPE1, ZNF692, SLC25A40, HMBOX1, LYPLAL1, TECPR1, F8A3, ERAP1, ZNF331, TOR4A, WAPL, ST3GAL2, MINDY1, ZNF28, CRLF3

Column: pcbi.1010761.s009.xlsx-Endo_GEMs-V3945
Genes (19): EVI5, ERAP1, ARSB, RHOQ, TMEM192, NCF4, SYT5, MSI2, MTERF1, SIRT1, TGFB3, ZNF407, ABLIM1, ZNF517, RBP1, LAMB1, TRIM35, AP1S2, RASGRP3

Column: pcbi.1010761.s009.xlsx-Endo_GEMs-V3946
Genes (26): HSPBAP1, LBH, POFUT4, PROCA1, PARD6A, IKBKE, PPM1A, SPATA33, CRKL, BEST1, ZNF256, PARD6B, LHPP, MSC, TEPSIN, ARHGAP19, DGAT2, DOCK2, SLC23A2, RNF130, RGS14, REXO1, ANGPTL2, SYP, MZF1, ACTA2
